Paper: PMC8135021
Gene lists read by software from the paper's tables and supplementary files (Rummagene). Names were converted to human gene symbols, whatever the organism studied; row order is not kept.

Column: jmir_v23i5e23792_app1.docx-0-No_of_interviewees
Caption: the 20 participants selected for focus group interviews included emergency doctors, surgeons, and hospitalists. **Multimedia Appendices 1**
Genes (11): ATP5PF F10 F11 F12 F2 F3 F5 F7 F8 F9 MAMLD1
